Source: Rummagene, which extracts columns of genes from supplementary tables. Genes are given as human symbols even where the study used another organism, and not in the table's order.

Genes (6): ATG16L2 ATG3 ATG5 ATG7 EIF4G1 GABARAP
Column: srep44039.nxml--Huh7_cells
Caption: PCR Array. The changes of genes at least 2-fold regulated expression are shown in **Table 1**  Autophagy-related gene expression pattern modulated by MPA treatment in Huh7 cellsGeneATG3ATG5BECN1ATG7HSP90AA1EIF4G1HSPA8

Genes (7): ATG3 ATG5 ATG7 BECN1 EIF4G1 HSP90AA1 HSPA8
Column: srep44039.nxml--Unnamed_2

Paper: PMC5343675
